Paper: PMC8755713
Gene lists read by software from the paper's tables and supplementary files (Rummagene). Names were converted to human gene symbols, whatever the organism studied; row order is not kept.

Column: 41598_2021_4510_MOESM3_ESM.xlsx-GSE27448-Gene_symbol
Caption: Supplementary Table 1
Genes (2428): TBC1D21 WRAP53 MASP2 GNG7 EIF3L DNMBP MANEAL SNRPE RALGPS2 TOMM7 DEFB118 POLR2F GRID1 MAGOH WDR54 SERPINA9 RNF41 OTUD7B MAPK6 ZNF462 DRD3 STK36 RNF2 TAF10 NXNL2 SLC17A4 SPRING1 PRDM2 GRAMD4 H2AP AMZ1 GPR31 TARBP2 FABP5 TMEM255A FBXO21 GPR17 TRPM1 ITM2A PFDN4 PTER PIM2 CCDC51 PNLIPRP1 F3 RPL35A MGAT4A PPM1B PPFIA2 SLA ATG2B HVCN1 NANP PTH2R ATP5MG LMNTD1 CREB5 CENPP HES1 YJU2B CACNG2 PLA2G4D CCDC88C ARHGEF37 HIC2 ATL3 PRAC1 HES6 ZC3H11D AP1S2 GRB10 TRMT44 RASA2 ATP11A SYNGR4 ST14 TFAP2E BFSP1 ZNF622 PDE10A PCDH1 OAS2 ERBB2 CCDC81 ZBED8L EML2 MICOS10 PARP1 IL25 TEDDM1 TRNAU1AP SLC30A3 DNAJC18 ALDH1A1 CORIN ADCY4 ALKBH5 BCL11B ARHGEF3 CHMP1A POLE2 EIF4EBP1 CHD8 NFASC SLC45A4 CCDC178 OR51B5 PITX2 C11orf16 SNF8 ALDH1L2 MRPS25 DNAJA3 BICD1 RAB14 DMAC1 EIF4B LRRC15 AP1AR F9 CCR8 COX10 TLDC2 CHTOP ZFX SLC25A5 MMP20 MTF2 FAM167B PSMB2 OCLN ZNF555 KL NDUFAF6 SOX4 INSRR RPS15A RIPK4 FBXO47 POLR1H NBPF8 CALHM6 TNPO3 OLIG1 MAB21L1 BNC2 NOX1 EMC6 HMG20B MGST1 HAND1 GPATCH2 LYPD2 POLR1B GPIHBP1 ZC2HC1A PTTG1 GABRG1 UBE2D3 SENP7 AGTR1 MAP2K2 KCNJ2 SRSF9 DAAM2 NCAM1 HELLS VPS4B GFOD2 IL22RA2 PSTPIP1 UBE2Z MRE11 HPSE CSNK1E CCDC71L TSPYL4 C1orf54 BSCL2 BST1 SVOP CDA CACNG4 DPAGT1 LPO ZMYM1 SF3B6 RANBP2 FAM111A CD22 RASSF8 SLC6A9 DGCR8 ERVW-1 PDXK EFCAB5 NPHS2 EEIG2 ABI2 TKFC SLC16A12 MOB3C SERPINA5 TRIP10 MYH15 C12orf42 AKR1A1 PCDH18 LAT2 HGS ART4 SREK1IP1 NOC2L HPSE2 ANAPC13 SRPX SRSF4 ITPKC APOM CDC27 TULP1 SDK2 LYVE1 COQ10A CNTNAP5 PAX9 CLDN4 PPAN SERPINF2 RBP2 NUP43 LY86 ZNF471 CYP2U1 SUGP1 RBM20 C21orf91 GABRA6 SLC38A6 CCDC8 IKBIP PDLIM3 TTC28 AXIN1 SMC1A DEFA4 ACOT8 LAMB2 TUBAL3 RASSF6 RPL13 RBM41 OTOP3 CABP1 ZNF696 C7 VAPA P4HTM DYNC1H1 SLC4A4 ITGAL RABEP2 SLC35H1 SMIM14 LIPM THAP3 UGGT2 ATOSA ATP6V0E1 CCNB1 MAP10 NAALAD2 WAS NDUFA3 CLEC2B RNF216 GDAP1L1 FTSJ3 CMKLR1 PROCA1 SYDE1 USE1 KCTD12 SRGAP2C C19orf38 PSMG3 ACSM5 ACP4 PSMD3 WARS1 FAM110A HDGFL1 DZIP1 IER3IP1 NDUFA7 MOCS2 ZFHX4 TIPRL MTFR1 TMPO RO60 SOD1 MYO6 MAPK11 TCF25 TANC2 HEATR5A NFIA SYT11 RNF187 IL17A MAGED2 CASQ2 ERN1 TAS2R13 IFNLR1 ZNF587 TCL1A KIAA0408 VEPH1 XDH SLC23A3 GGTA1 SGCA EZR RAB5B NME9 FRAT2 OR4D2 TP73 C1QA FAM133B TGFBR1 RANBP10 NFKBIL1 ETV5 TEX9 AMTN LGALS1 GDNF SCN5A C1orf116 PARP11 NADK2 CFAP70 ZNF790 IL33 B3GALT2 KCNN2 SORBS1 DDA1 E2F5 PER1 ARHGAP15 C1QTNF1 STEAP3 DEPDC4 CH25H HIF1AN CTU1 TBCB NR4A3 FBXO39 DNAJC27 CABCOCO1 PTCH1 CHFR LRCH3 KIF3B FBXO45 DNPH1 MCM3 ZNF385D NDUFA5 FDXR MYLIP TRAPPC3L SLC25A27 ATP4B MPZ NFIX SCARA5 ZBTB20 APOH RPS7 RPP21 CGAS XAB2 PURB SUFU SLC45A1 SSUH2 RPL29 ATF6 PHIP SYNDIG1L TSPEAR PLXNB2 RAMP1 ING1 SPSB2 RPS14 SLAMF6 DYNLT1 MEF2C HSPB7 IDO2 CAPSL CD180 CXCL9 C14orf132 ACAD9 UGT8 GNG2 THRSP SEC62 TMC7 UFC1 STOX2 GFAP MORC2 RAB37 TPP1 DLX2 MTM1 DNAJC24 PNPLA7 FMO2 TEX47 SLC22A15 ARSG SLC24A4 SMG1 DSG1 ALDH18A1 DDX54 TRAK2 ROBO2 BPTF CAMSAP3 ASB5 COXFA4 LIN28A DPP6 KLHL11 MYL6B ARL5B RGS16 OR51E2 RPL36 TEP1 MMP2 STBD1 GUCY1A2 ARFGAP2 DLG2 ETV6 MICAL3 RICTOR TSKS HSPA4 FNIP1 YEATS2 PSEN2 CENPF MSRB3 USP45 SAAL1 MUC12 RAB30 KDM5A HINT2 FCN1 SRP68 ZBTB45 PTGDS ADD2 ZNF704 RASL12 BTBD6 SFMBT1 PUF60 PSMB7 SLC9A9 FCER2 ZNF510 GABRG3 DENND1C YBX2 GABRB1 IGSF9B SMIM19 CNIH2 STIP1 MAP3K9 NCBP3 UBAP2 NEK7 DNASE2 PPM1K TMEM207 CDH23 BLOC1S1 TMIGD2 EXOC1 MTA2 TPH1 COP1 RAB6B SMARCC1 PET100 PNMA5 PCDHGC5 TMEM35A CBX3 MGAT5B THBD ZNF688 HTR3A ARPP21 RAB3IP LRRC8C ZNF33B DAO HSD3B2 ERO1A SNX8 UBE2A STK35 COLEC12 OR5L2 PCDHGC3 IGF2 ZNF669 RBM18 RNF122 GALNT12 FASN MELTF NDUFB1 ADAR NUP62 TINAGL1 NXPH3 DAG1 TMEM100 CUEDC1 YRDC ADGRG3 FAM110B PLEKHH2 ZNF621 PKP4 GSDMB SLC10A2 CAVIN1 SLC35E3 COX14 H4C9 SRPK2 C11orf71 SMAP2 LRTOMT ACTR3 GALNT5 TSTD1 UTP6 DEUP1 SCAMP1 SDC2 WNK1 H2AC25 IGFL3 ANAPC11 SLC8A2 PSMD14 RBCK1 SPIB DPYSL5 ZC3H12D ONECUT2 KCNC3 BRD3 TELO2 GNL1 PAK6 MDK MCM8 SV2A TBC1D22B CLDN5 AQP4 UCN3 TMC2 MGST3 TMEM47 PLEKHA5 HHIPL1 IPO4 RPLP1 LGALS3BP CFP ZFP62 EPS8L2 SOCS1 RGL1 MPIG6B SLC25A48 ZCCHC10 COMMD4 CADM4 ACVR2B ATP2C1 BRAP MAP3K12 ADAMTS12 LGALS2 MECP2 MYO7B CENPO DPPA5 PTGER2 SPAG5 CD200 SNRNP35 DRC4 DEPDC1 SLC9A5 MTERF2 PIWIL4 DEFB4A FOXP2 RASAL3 ZNF445 SLC6A15 ARL6IP1 CINP STAP1 KLHL12 DSTN CLDN10 GAREM1 TAX1BP1 SCN8A TMOD1 RPL7 EMC8 SERP1 PDPK1 ETV4 C2 ORMDL2 OGFRL1 TIMP4 P2RY4 MRPS12 RAB11A CPB2 DPH7 ENO1 IRX3 ARMC1 NR3C2 MEFV AGGF1 MYOG FBP1 PCNX3 IDNK NOL12 LIAS KIF21B RBP1 UGT2B11 KRT18 RINL HSPB2 RPL39 MRTFA LMO3 IKBKG SPP2 FBXL7 DHRS13 RADIL WDR18 CMSS1 AAAS PSMD13 CD5 MKS1 RUBCN CDC7 HNRNPDL LINGO1 KIF26B DMAP1 LMCD1 SENP5 TP53I13 ACOX2 SLC5A5 RGS2 SPRY3 DOK6 MAMSTR ZNF700 SUPT3H GPHA2 GLRB RAB17 EZH2 DARS1 C22orf23 SHISA2 FNTB GPR18 CLIC5 PPARA UBFD1 DDB1 ARHGDIB TSPAN33 PMM1 OTUB2 MYLK ZWINT CDH11 KLF8 KRTAP4-4 CD8B PNMA3 MAP4K4 PDE4B SLC38A4 SORBS2 PTPN11 EIF2AK2 PATL2 FHIT OAZ1 GEMIN7 ARID5A COL11A2 KLK2 TLR7 STIM2 KCNMA1 CNOT2 MRPS24 ITPA NRDC COMMD9 CLPSL2 RBM48 SH3TC2 MCM2 SIPA1L3 PML C2orf72 CHRM1 LCK ANXA2 FAM222A KRT27 RIMKLA SLC44A3 TAF2 TTC14 ATP8A1 PARK7 C6orf132 PDE1C ESCO1 CHRM4 CDCA5 RXRG ANLN SEC61A1 ANGEL1 WSB1 LHFPL5 LDLRAP1 TIMM50 DYRK2 CTDNEP1 ACAN GATAD1 FLI1 EXOC6B CAND2 DYNLT2 CEBPG THRA DGKH KCNK10 TCF19 SPEF2 ODAM FAM120A SAT1 C1GALT1 NDUFAF5 DISP1 TOMM40L FLT3 REG1B TAAR2 NDUFB2 TTC17 PCLAF WNT2B NCF1 CACNB4 SLC2A12 ITK BNIP5 UCK1 KLRC4 RPL15 LACTB C17orf67 TTLL10 PCDH7 ARMCX4 SETDB2 RAB2A AKT3 GRID2 SDF4 TUBA8 LEMD2 KLF17 SLC25A42 LRRK1 PAMR1 NIPSNAP1 TRIP6 SFTPC ATG16L1 ARHGAP20 PRRC2A ACTRT2 CDC42EP1 EIPR1 NDUFS5 CDHR2 ZNF775 CD151 SF3B2 SRM PRL SLC26A7 IL10 NAMPT SLC24A1 MCM5 STX8 BLCAP PRKCQ ISX NRIP3 PCMTD1 BACE2 SPTBN4 ENTPD1 MCC VAMP1 TMEM107 KLHDC9 DCLK3 SIRPB2 UPK1B IFT70A NARF CHD6 FYRD1 HEBP1 ALKBH6 ATP5IF1 NOP58 RPA3 RALY SMUG1 DUSP14 HNRNPA3 FRRS1L PANK3 ROPN1L SNPH PRKACB FDPS F8 ZNF695 SCD5 CYP19A1 LRRC61 ODC1 ULBP2 ZNF25 HOOK1 DPH2 CDC20 ZNF613 PLAC1 PRDM6 HYPK AGRN MAP7D3 EEF2 SPAG17 ESF1 KIRREL1 METTL14 KCNJ8 EFHD2 REM2 PGLYRP2 UQCC2 BAG4 S100A11 KCNA5 OTUD3 SEC11C PIN4 ATP6V1G2 H1-7 TP53BP2 SUMO3 SIGLECL1 COX5B UTP20 TMEM131L NLRP13 GIPC1 SCFD2 PHYHIPL ENKUR AKAP8 NAE1 PAQR6 NDUFB6 SIX2 GBP1 DAPK3 FAAP20 GFRA1 BTNL8 COL4A2 A1CF WNT6 C12orf60 NOP10 PTGDR2 KCNJ11 CD55 MACC1 FSAF1 ARSB RAD54L2 SOX17 CCDC24 MIXL1 CEP70 RBFOX3 FXYD7 CALM1 MYOM1 ACKR1 TAB2 NRP2 OSBPL11 CEP250 KCNMB1 LMNA ANKRD10 MFNG HOMEZ ZNF747 TC2N SLC46A3 NKX2-5 N4BP2L2 C16orf89 SPHK2 GTPBP3 OR2C1 WLS CNTN6 MRPL34 GSK3B CCT3 KIF13A SLC25A44 HAVCR2 PTPRM HPGDS NME2 NKIRAS1 MLLT6 SPATA22 SALL1 RAB39A BPIFB4 CD44 CST2 GRB14 IRF7 PACSIN2 IRF8 HCRTR1 GNAZ CDH13 DET1 ERICH5 HECW1 POU2AF2 VPREB3 SCRN2 ZNF544 TOR4A SAT2 SPINK1 SPARCL1 SEMA3D SLC27A6 FABP7 JADE2 DEF8 TSPAN14 SYNGAP1 MIGA2 CBFB OTX1 ANKRD11 ART3 GTF2A1 FAM178B BHMT2 LOXHD1 MPRIP MAPK14 SRR ABR KLHDC7A CCDC63 CYYR1 GAMT KNSTRN ZDHHC11 CCDC89 ACAD11 RNF7 ROMO1 CHRNA5 PDLIM2 TSPAN10 NF1 PREX1 TSLP ARF1 NUDT7 DSE ADAM2 ACAD8 COX7C AARD ILF3 DNAJB1 EHMT1 PDIA2 ATP6V0B ZNF843 CBX4 ELN WNT10B KRT73 FMNL3 DYNAP STX16 SLC34A3 ACTR8 MRPL11 FGF10 ECRG4 MORN5 GEMIN6 AGAP9 SAMD4A ZAP70 LRCH2 HSD17B2 HSPB3 CNPY2 HPD NPLOC4 CSGALNACT1 ERC1 CTSH QKI FKBP3 AAGAB PTPRU NCAPG2 CALD1 DAB1 CLYBL EGR3 ZC3H18 B4GALT1 EMILIN2 HBM AMER3 SCAMP2 MAP6 KLF11 ADRA1B ARHGAP30 PLA2G4C SOBP CATSPERE CCDC88B GABARAP MANBA TIMM8B RPL27 STX18 MED26 CBFA2T3 RBPJL SLC6A11 GPR135 SDC4 FYN THSD7B HSPE1 CD300E POLR2H CDCP1 ACTR3B SNX6 LRRC57 ZDHHC1 SPMIP5 RCSD1 NOL9 VSIR ADAMTSL5 USP7 INSM2 KANSL1 PARVG LPAR5 VGLL1 CHKA GPBAR1 PRKRIP1 CUEDC2 SCNM1 LINGO2 GOLM2 IFT22 ZNF777 CACNB3 LUC7L3 CREBZF MAGEE2 SPINK6 B4GAT1 ATP1A2 ARMC5 PSMG4 NMT1 COG3 ENTPD3 PLPPR3 MPST GNPTG DIS3 HINFP ZBED5 RAX2 TSR3 SRSF10 PCDHB15 RAMAC FLOT1 RAB11FIP3 SPATS2 SLC7A14 GHRL PPM1D RABEPK IGHMBP2 PCDHAC2 HELZ TMCO1 QRICH2 IFT25 TXLNG BICRAL USP33 PLEKHS1 ELOB ABCG1 RHBDL3 APOBEC4 RASSF5 ARL6IP5 COPS4 ACSL6 IL1RAPL1 COL28A1 SUGT1 VPS53 CELF2 GFM2 ABCF1 HSBP1 FGL2 GRPEL1 CREB3L2 DENND5B SLC29A2 TRAF6 DCUN1D3 MTA1 BLM IGSF10 SNRNP200 KRT10 SP3 VPS36 RHOJ RAP1A GAB2 ZNF768 TLE1 BCORL1 ZNF845 LILRB4 SIGLEC10 ZNF548 SSH3 PPM1F AP5Z1 ISL2 CTSG FAM76B AADAT RLIG1 SLC17A9 CWH43 AGPAT1 TIMM22 PRELP TRIM25 SELENOS SELENOO PCNX1 RADX GTPBP8 FHL1 NAB1 ULBP3 SERPINB10 PSMB9 MAMDC2 EVPL HOXD9 PKIG ZFP36L1 DCAF7 RPL28 TBC1D23 GCNT7 CCT2 MAGEA11 RPL32 KAT6B FA2H SCN3A SLC61A1 SPINK2 DNAJC19 CYTH3 GALNT17 CDK4 NOL4L C14orf93 GLT8D1 BTG3 DNAJC8 CCL28 GABRA3 CNTN1 SOX18 TMEM132C SBF1 SLC24A2 STAG2 CCDC80 RFX7 SPATA12 PLCD4 DCUN1D4 PRR11 CFAP100 TMEM221 RPS10 KRTAP4-7 FAM151B ATRX PLEK LVRN PPP1R12C MFAP4 RGS7 DUSP10 COPS7B TBL3 WDR64 OAT MTPAP TMEM87A TNFRSF10D TTR CXorf51B SLC8A1 FTSJ1 TEX55 TTC3 COL14A1 PPARGC1B ANGPTL2 LPCAT4 DNAH10 KNL1 HSF2 ADCY9 CCL22 GSX1 TOX2 HENMT1 STOM CCDC57 MAGEA8 ESAM FDCSP MRPL37 NTNG1 LCE6A GPR176 ZCCHC14 CCNT1 KRT35 PLXND1 MRPL17 SMIM26 CLSPN BTBD9 MRPS5 KRTAP5-8 MON1B GKN2 ART1 APOLD1 SRGAP2 ARID2 TMEM267 ZNF45 FOXO1 COMMD6 WDR86 TMEM74B TEX30 NECTIN3 FRZB SECISBP2L ZNF41 UBALD1 ZNF585A ELAVL1 ERG FBRSL1 ATF7 DOCK2 CHMP2A DAGLA DLGAP1 GPRIN1 MRPL48 RER1 MTERF4 NTF3 FNDC8 GCNT2 RALGAPA2 BBIP1 HUWE1 ADGRB1 FYB1 AK2 TNFRSF21 PPIL3 NENF EYA2 VAMP3 LY6K GNRHR FBXO15 LRCH1 C1S PHOX2A ZCCHC24 SRF SPTLC2 PCDHB6 EDC3 HYOU1 PRRG3 SDCBP AKAP6 PPIF METTL26 GJC2 GPT2 L3MBTL4 DERL3 AIFM2 YTHDF1 RASSF7 ZNF24 CPXM2 AMIGO3 FOS SIVA1 TMEM143 DCDC2 PIK3CG KCNQ4 GXYLT1 TTC21A GCM1 PRR3 DUSP4 ADRA2C XRCC2 GZMH NDUFB10 DTNA GFI1B RBSN SSR1 APOC1 SLC7A2 PXMP4 HNRNPA2B1 FXYD6 RIBC2 MIGA1 GATA4 PROM2 SRP72 CDC42 AP3B2 PAX2 PARP14 FAM50B RASAL2 HNRNPL EDA CDO1 ATPAF1 ARHGAP31 RPS15 APMAP MRPL53 LY9 SAYSD1 SCO1 ACTL8 AP4S1 OLFM2 OR1D2 C1orf21 POM121L12 ZBTB7B OAZ2 MAP3K13 PIGS KIAA0586 UBE2C NFAM1 PPP1R35 ANKRD26 GFRA3 OTUD6B TAL2 TLR8 ZNF428 MKRN1 SORBS3 MEGF6 GATA6 MCCC2 PSMA6 PLD4 PTK6 MRI1 COA4 EFNA2 POLR3G XKR6 C10orf88 CYSTM1 COQ4 EEF1D SGSM1 OLFM1 ZNF451 ANKS1B TOGARAM2 COX7A2 PLN IFT56 GCSAML IL33R ARF4 MOBP NPR2 MRPS26 WNT5A ALPP EXOC3L2 SLX4IP ANXA4 CFAP298 SNED1 IL37 CSF2RA RPS6KA3 UBE2O ST8SIA6 XKRX ECI1 SVIL FOXH1 SAMSN1 KCNA4 EEIG1 WNK4 REG3G MRC1 CC2D2B TCEAL4 STAT3 MNS1 AMACR PTPN1 BOC DNTT DNAJC12 DUS3L ZNF785 CSNK1D LMOD3 MAOA BMPR1A MCCC1 SPAG9 CLCN2 PGLS ARVCF RAP1GDS1 IL18RAP PSMD8 CLDN17 E2F4 UBE3B LSM11 SSBP3 ZMPSTE24 PMPCA CACNA2D4 MRPL45 YAF2 TRIM42 SAR1B FOXL1 TMEM187 HLA-E PDZRN3 NPFFR1 TNIP1 EFNB3 DBI MYO5A SPCS1 AP2S1 USP53 ADAT3 SLC2A13 ZNF616 MAGOHB AKAP19 RNASET2 BEST3 EQTN KPNA1 CARHSP1 DOK1 HDAC7 CLCC1 CBLC LRRC42 PPCDC DYRK3 LDB3 FOSL1 ZFP28 AK4 COQ8B RHBG PPARG HSPB6 HIP1 FSTL1 CRTAP FEZF2 COMMD1 CNR2 EIF1AY USP49 SDHC ARHGAP9 SCCPDH ZNF862 ACAA1 PLK4 AIDA HSP90AB1 MRPL51 RPL26 PIGX SLAMF7 ARHGEF39 ORC1 DDX51 LAMA2 SYCN NDUFAF3 SLC2A4RG TMSB10 TLR5 COX5A CACNB2 TEX44 KCNA6 CAMK2N1 ARIH2 TMEM236 RANBP3 IFNL1 SLU7 CFAP20 DMD DDX49 HSPA6 PSMD5 DRAP1 ECT2 DNAH5 WBP2NL STYK1 SLC38A3 RTF1 DPT SEMA7A FICD CYB5R3 CHAF1A FHIP1B RPL30 SAMD12 TMEM98 PTRH1 CFAP119 MGST2 KCNIP2 SELENOM SEMG2 H2AZ2 YIPF7 CHRNA9 IL2RG TCF3 LRFN3 RAD52 TOMM20 EIF2S2 MRPL58 NUDT1 KIF15 SLC26A11 CRYGA KCNC1 HADHA TBC1D17 ZBTB44 USP8 TYW3 METRN ADIRF TFCP2 NOP56 BATF3 CRYGD KIAA2012 NCLN BIN2 PTPN22 RMI1 TNFSF14 OR52H1 OR2W1 MIMS2 FBXO17 CDC42SE2 FAM78B LSS KCNA2 NOVA1 PPM1J GALNT15 SPIC ATP2B3 UBE2R2 PRPF6 NID1 SLC6A17 CLPB COPZ2 TARS1 DBH CPSF6 PLEKHM3 BMP10 DACT1 TGIF2 PPP4R1 DCLRE1C CPA5 TIMM17B TNFAIP3 IQCK MAP2K5 MYO1F STX17 ABRACL AMZ2 TRPC5OS HLA-DMA RLF LETM1 POMT2 GPR173 NLRP1 RPS25 PROKR2 CCL24 RPS6KL1 LAMC2 TIGIT OR4C6 CIMAP1B NLRP4 FGB KCNK1 DNMT3L CXCR4 INA B3GALT4 FUT3 OBI1 LAMB3 TMEM44 IGDCC4 TACC3 CENPL RUVBL2 SLC6A13 FKBP1B OBSCN LY6G5B FAS RAB40B TMEM203 TOP6BL ASCL1 ARHGAP42 SURF1 MAGEA6 RNF157 RNF125 RPS9 CFAP45 PPP1R14B SLC4A3 RIF1 CD244 SSPN SLC25A36 EPHX2 MAOB SNU13 PFN4 OSBPL2 RERGL BCAS3 RASD2 NDUFV1 TAS2R41 MS4A3 ZNF436 HIVEP3 SUN2 ABI3BP IGF1R ACBD6 IGF1 LDAH MS4A14 ID1 DDIT4 ZNF213 TRPT1 CHST11 CHCHD10 KCNQ5 CACNA1C BAX GSTK1 MAPK4 SP100 KCNN1 IGSF1 PDGFRA BMF ACHE CPSF7 SMARCA4 ZNF562 NCOA5 PCDHB12 MISO1 AURKB DSG3 DTX1 ADCY3 EIF3M ACOX3 PREB SLC8B1 NLRC5 GLIS1 NECAB1 GP1BB IFT80 OPA3 NUDT8 SLCO3A1 DUSP22 DNMT1 CMIP LAIR2 NBDY GNPAT PAQR7 RAB9B IL10RB RBPJ RPL34 SYNM SLC22A8 AVL9 RPSA2 SERPINA11 PTRH2 ATG10 EIF3D COX11 CTXN1 SLC17A2 RORB ARHGAP28 ANKRD29 LMAN1L ERICH1 MT1E AQP1 PRR5L MAP2K4 MAP4K5 LRRK2 MED1 PRRT2 TRMT61A PGBD1 STX1A C1orf210 CAVIN2 MFSD12 RNASEH2B ZNF501 KATNIP TAS2R3 ALPI CALCA ZNF431 RIMS1 NLRP3 CHN2 CCN5 CACFD1 FUT4 DPH6 SH2D2A RGCC IQGAP2 TAMM41 NTRK3 FMR1 SPRYD3 NPAP1 ALX1 PEX13 ESYT2 ZNF707 TAF12 CRYZL1 VENTX TERF2IP MASP1 CDKN2D IL18BP CNGA4 HAND2 ANKRD12 TIGAR PKM BCL6 ST7L PAK5 GPR61 GPC3 PMVK MRPS22 TNNC2 TAF15 ELK1 SNX22 DEFB125 USH2A TRAPPC6A ZNF74 JMJD6 MBP ANAPC5 ACADSB ADAMTS10 SIK2 IGFBP7 ALDH1A2 KCNAB1 TOP3B NAV3 RXFP3 KHSRP CORO6 KIN ARHGEF15 CACTIN S100Z GAK ZNF329 ZBTB38 FAXC CNTF COX7B STAC2 DNAJC15 CDK5 FHL2 STMP1 CIAO2B KIF19 SGPL1 TLR3 POFUT4 RAD1 PDGFD CRX EGFR HSPA8 MORN4 RASEF EXOSC2 EHHADH ATOH1 ANO3 POP5 C1QB ASB2 SAMD10 ULK1 FUBP3 RGS1 CD164 DCAF15 GTPBP10 ADH1B HSD17B12 HEMK2 KCNH2 RTP2 KCTD6 FOXQ1 UBL4B EYA4 RBM7 RSPH14 AKR1C3 NDUFB3 MUS81 ZNF75A IQGAP3 PALS1 WASHC4 MCRIP1 CCDC97 WDR91 ALOX15B TMEM11 SMR3A RRAD PTPRCAP CDH17 LUC7L2 NOX4 PKDCC ABCC8 TTC33 CD79B MEIS1 NT5DC3 RNF112 RHOF ALG13 WSB2 HSF2BP LTF TRIM3 RREB1 NME1 C1orf94 KDF1 GAN TRPC4 ENTPD8 RMI2 NAA16 ZNF780B MTA3 AVPR2 M6PR HSD17B11 OR11H4 OPRL1 NAA38 KY MAP1A DDX55 DNAH3 DIXDC1 NTN1 GPR101 POLQ ANO10 CASC3 HSPA12B UQCR10 ZNF148 FRMD6 IRF2BP1 ASPNAT RPL23A RPL3 TMEM121B DPY19L3 COG4 PLOD3 STK4 NEUROG3 CD34 FZD7 PHEX AGBL5 PHOSPHO1 WDSUB1 ASPM OR1L3 PELP1 CRK SLC40A1 SLITRK2 HILPDA IAH1 NCOA6 PAFAH1B3 SCAF11 ITIH5 CEP192 IVNS1ABP DUSP23 FAM216A MBNL3 STMN1 TRPM5 CNST COPS6 CAPZB PLK3 SLC30A8 DENND5A VAC14 CDK20 WDR35 MRPL28 MET GATAD2A ATP5ME BANK1 ELL2 RMDN1 HRH1 ANGPTL6 DCAF8 ZNF76 WASF2 SLCO2B1 GTF2A2 SLC16A4 PADI2 SHOX STX11 ADAMTSL4 COL20A1 CLDN12 SRD5A1 RTL9 MOGAT1 TAAR5 NCDN MSL1 PPP1R12B PIEZO2 FNBP1 INCENP TRIM46 PZP NGEF CHRNE BLTP3A CATIP RUNX1T1 PSCA ZNF133 CCDC186 HSD17B7 FAM170B MLKL PGS1 CASK HIF3A CAPZA1 CDC37L1 PAM SORD WRAP73 RBM45 S100A5 MS4A4A APEX1 PPP1R18 SEMA3G CCRL2 GOLGA5 FRMD4A CDC42SE1 DZIP3 MRPS21 CAMLG INTS11 FOXK2 SLC22A4 SGCG DIO2 C1orf56 AAK1 TBC1D22A PKD1L1 NUP37 TMEM41A COA1 COL5A3 OR51E1 ACOT13 ATP13A5 TRPV5 PGAP1 RAB4B ANXA11 IFNA8 ABCD2 MCHR1 MEIOC PRDX6 IL3 CXCL16 PRUNE2 MPHOSPH6 CHRM3 NDUFA1 HSFX1 APBA1 WAC VIL1 PHLDA3 EFCAB14 OR52D1 MGA ACTN1 GRHL3 GGT6 WRNIP1 MRGPRE ZFTRAF1 ADAMTSL2 TNFRSF14 UBTF ADAT2 INSR SIAE DDX6 EPYC SBSPON CEP162 EIF3G FFAR2 CPSF4 TRIM54 GJD4 MED12L DDX42 CHD7 KIAA1210 SYNPO2 PLEKHA7 UNC119 DRICH1 PRR15L SUCO PCDHGA9 RD3 ARHGEF1 BMS1 OSCAR ADAMDEC1 CTLA4 OXER1 HKDC1 LRFN5 TNFSF12 ITIH2 COA8 NT5C AASS PTCD3 ETFDH RING1 VMA21 FBLN5 FOXE1 OTUB1 COPE TTN DUSP8 FAM135B COX6B2 ZNF135 ITGB1BP2 DIAPH3 PAICS ZNF83 DIS3L CREG1 KLK6 FMNL1 PNMA8A SLC4A8 LILRA3 SPIN4 CHD1 SNCG IMPDH2 CBX2 SDE2 MAPK3 TBC1D7 NADK SCUBE2 SP2 CDKN2AIP FZR1 STK39 COX6B1 RB1 GAL3ST3 ATXN7L3B REP15 MRPL30 LCT MECR KLRC3 ASGR1 MEP1A GPX3 H4C4 NMD3 ERH WBP4 CACYBP ERBB4 PREX2 ITGAX GID8 FCRL2 RPS6KA2 FBXO3 TONSL BLTP1 TPD52L3 TMEM134 NME8 ZNF182 GLIPR1 RPS19BP1 ITPRIP LHCGR USP54 UHRF2 ANXA9 AFG2B SPATA2L KCNS1 PTPRN2 AMMECR1L URI1 SLC4A11 OGN FERMT2 OR11A1 TAF5 USP22 PCDH12 PYGO1 CYFIP1 ZNF346 PNPLA5 ICMT GNAQ CUTA CBR3 TRAPPC5 PSMB1 LIAT1 STIL RCC1 CASP4 USP48 OR8D1 NXPE3 MINAR1 RAB33B ZNF556 TMEM220 CCZ1B SKA2 SRPRB SLC26A3 OCIAD2 TEX10 AP1G1 CEP57 SYNC RPS6KA4 USP14 ZNF226 BCL7A TBXT PGPEP1L WBP2 PTMA ASZ1 ITPR1 DNASE1L3 TBC1D20 ATL2 SSNA1 H2AC15 SPON1 PRDM10 TIAM1 SURF4 DENR ASPH LIN52

Column: 41598_2021_4510_MOESM3_ESM.xlsx-GSE100926-GENE_SYMBOL
Caption: Supplementary Table 1
Genes (177): IBSP SEMA6D PNMA8B GKN1 FGF13 TMPRSS4 PLEKHG4 IL9R FMR1NB LRRC7 KCNS3 IGF2 DPF3 AP1S2 MAGEB10 NYAP2 IRAK2 TRDMT1 SEMA5B FAM53B COL22A1 ARHGAP4 C10orf105 GREB1 S100A4 PCDH11Y SACK1E SRD5A3 OXTR TMC5 POU6F2 FBP2 DIO3 BPGM RABGAP1L GPR85 FAM184A CYP3A7 C11orf86 FKBP10 LAIR2 NEURL3 LDLR DYRK3 CHST2 CNR1 TXLNB DPYD CDKN1C CCDC144A OAS1 RHOB LAMC2 RINL COLEC11 PAX9 APBA2 HHEX CLCN4 C17orf107 CDHR3 BANK1 OR2V2 OPN5 CYP24A1 OR1M1 C4BPB SLC17A9 APC2 ZFP42 PDCD4 SPESP1 PLOD2 NRP1 CST2 GRAP KLF12 REM1 ABCC6 MAGEA6 FKBP5 GNG4 IL33R PTGER1 CLEC12A PLPP7 SLC12A8 DSC3 C9orf152 NR1I2 ITGAD QTMAN BST1 FOXL2 EPHB1 ADAMTS10 BRINP3 CAMTA1 LOXL1 CEP170 STAR KIAA1549L TLDC2 BEX1 TTN GPX2 ITGA3 BPIFB1 ABCA8 PLIN2 SOX2 CEACAM7 SLC15A1 BLK GRIA3 TNFSF9 HSPBAP1 PEG10 NUP98 DYNC1LI1 RSPH1 LEPR IL2 ATP11A MGAT4C MYOT MCL1 LSS PROX1 C4orf36 PTPRO GPAT2 ALDH1A1 TARP KCNMB4 MAGEC1 TMEM266 SVEP1 OR10R2 TRPV2 OASL NRXN3 BTBD19 UCN2 DSC2 NELL2 LRRN4 ELAPOR1 SLITRK3 CLCN5 KCNS1 SLC51B ESYT3 CD1A ARMC12 GPC3 GDA LHX8 NBPF10 RAB44 JAKMIP2 SEZ6L PRSS33 ABO ZG16B CST1 LINGO2 GRM2 LRRC36 ARSG ADGRL3 MAGEA11 MMP13 PCDH19 ERN2 CABYR C17orf78

Column: 41598_2021_4510_MOESM3_ESM.xlsx-GSE61615-GENE-SYMBOL
Caption: Supplementary Table 1
Genes (1623): RAB28 GIPC2 COXFA4L2 GLYATL2 JMJD4 TUBB6 SLC12A5 MCHR2 PGLYRP4 MYH6 MGAM COPS7A AIF1 PSMD5 TAAR8 SPINK14 DARS1 PRAC2 MIS12 PLCL1 PGA3 AZI2 SYT7 OSM TXNRD1 COL8A2 ADAP2 POM121L2 GGTLC1 OR4C46 TSC1 FAM107A SREK1IP1 GRB7 OR1L6 KDF1 ENPP3 OR5AN1 ASB8 SLC25A51 GLI1 SLCO1B3 ROCK2 MYOC ARHGAP26 DUSP1 BAX KIF20B KIF12 LAMA1 SSX7 CPEB1 DNASE1L3 RAB40C STK32B ANO6 HBB GABRG2 SPNS3 HNRNPD CIMIP2C ORC3 RPS29 TM6SF1 MPEG1 CFAP20 TAPBP WFDC6 KPNB1 FAM81B CCDC197 PLXNA4 FAM133A NTNG1 FGL2 ADGRD1 RTF2 SLCO2B1 ANO7 ZSCAN23 CLRN1 TUBB8 SYNPO2L CLMP VAC14 APBA1 ZC3H4 NAV2 NME2 NCOA4 SP5 NTRK3 CYP4A22 SLC22A16 PDPN MC5R ABCA13 PIK3IP1 IGSF9 RAPGEF6 ST8SIA6 PRPF40B LYZL2 CEBPE CLCC1 CD40LG CXorf66 AOX1 PDE4DIP THAP12 OTUD5 KRABD2 CWH43 NME9 SPATA7 MTPAP ADH1B ADRA1B TAGAP GPRC6A CD72 CBLL2 SH3PXD2A LRRC69 ANXA5 NDST3 DNAJC4 ARHGEF25 FUT9 HYDIN SALL1 BACE1 FCGR2A CDSN MAGEC2 RNF212 C20orf202 ZP1 LCP2 FBN1 PABPN1 STAB1 ALKAL2 LTF PGLYRP3 INTS1 FAM78B SIGLECL1 SLC9A9 EIF3D CNTNAP4 JPH3 SBSN RBFOX3 XBP1 SH2B3 SACK1F CCDC92 CYLC2 ZXDB GADD45B HNRNPA3 MMP16 MREG ZCCHC18 LILRB2 MAGEA11 DAZAP2 BOD1 EMILIN1 CFAP418 COG7 ESCO1 GPBP1L1 KLHDC7A FMOD FLRT2 KCNJ13 CR2 LPCAT2 MVB12B SCNN1B EXOC7 OR2H2 SEMG2 PKD1L3 ZNF274 FIGLA ZCCHC4 CCDC196 CAMSAP3 GALNT10 KIAA0408 TFPI2 PRRX2 UBFD1 RSPO1 SLC38A12 DCPH1 CCDC152 GREM2 TBXT CSF1R OR2AE1 FGF9 MARCKS CCR3 HNMT KRAS ZCCHC13 ELP5 MGMT PNMA8A FRA10AC1 SCN11A LRRC32 MANEAL TASL LCE2D HYCC1 MSRB3 RFPL4A FYB1 MGAT1 LCE6A CYB561D1 SPON1 MYO3B SLC17A3 CD69 USP20 G3BP2 MAGEB16 MS4A13 ENTHD1 ATM MOV10L1 SLC25A3 FAM199X MEX3D HDAC8 LEPR CCL20 ANKRD13D BAALC P2RY14 NDUFA3 SRCIN1 PPP1R42 SPEF2 RPA2 DCN ODF2L PGR TOR2A TGM4 EDF1 IMMT KIF21B VGF VN1R1 FKBP1B TAFA5 ZNF572 TGFBI TPGS1 ACBD6 GOLGA5 KDM6A CACNG1 ZNF518A PTGER3 SNAP23 TMEM9B CCN1 MAP2K1 NUTM1 TMEM59 ELAVL4 KRT24 SEMG1 OR8D1 SLC44A5 PTCH1 GPR34 MARVELD3 SYNE2 PAXBP1 COL15A1 LINGO2 CTNNA2 CLDN14 PPP1R17 RPS3A FOSB SOWAHB DMD ST8SIA1 BTBD3 KANSL1 NLRP13 DIAPH1 GOLGA6L10 ATG4B EVC2 PSMB6 OR5P2 ZNF568 PRR16 ATF6B SNTG1 RPTN DNAJB1 CHRNA9 USE1 EMC1 TMEM150C CCL4 TACC1 SSBP3 XG LHFPL3 STXBP5 DRGX FOLH1 ABCC4 VIT MPPED2 ANKFY1 PDGFRB MTRES1 CYCS RNF220 C10orf105 SPATA13 TFE3 CYP1B1 GTF2IRD2 FAM135B FAHD2A MSL3 LTBP4 GUCD1 HGFAC SLC25A43 TBL1XR1 LHX9 CSGALNACT1 MORN1 COX7A1 SUSD3 CLOCK PTGIS DNAJC27 ACOX2 P2RX2 HSPB3 SPMAP1 RAG2 SNCAIP ITGA5 TMEM207 NR2F1 ZNF512 EXOC3 NKX6-1 TLR8 UGP2 ROS1 TPRA1 AAGAB AHRR BHMT2 RNF39 C14orf93 ANXA6 ATP7A TSC2 S100B RNASE9 HTR2A CYP19A1 PIP5K1A CCDC97 ZNF821 LHX6 DNLZ ARHGEF11 BPIFB3 ADM2 OR5M11 CADM3 NRIP3 HNRNPU ZAR1L NUTM2F SNRNP27 HNRNPDL ESS2 TTC39A SOX1 CEACAM6 ANKDD1A KCTD12 THBS3 ZZZ3 MOK DEFB110 PKHD1 SFXN1 CNTNAP3 TAF7L KYAT1 NOP53 VSIG4 CTSV BLK CEMP1 LRRC38 DYNLT5 MAPT GABRR2 PI16 POTEB LENG9 RPS20 PCDHB15 CAMTA2 CAGE1 B3GALT5 PTPRM DUSP26 RPL23A HMGCLL1 KLK11 LMO7 CEACAM16 ZBTB14 CLEC2L TTF2 EPRS1 ZNF470 TXLNA XIAP TAAR1 GIMAP2 KRT75 REG1B EOMES FGF8 SFRP4 ZNF521 EIF2B1 SNX22 HOXC5 LCN15 LYPD2 IL4 MGP SCGB2A1 OR4F21 OR51S1 USF2 TTLL2 ADGRB3 GLIPR1 GOLGA3 CDKL4 FUNDC2 CACNB2 CLASP2 PLPP7 SKOR1 WASHC3 R3HCC1L LCOR SLC18A3 RALA DNAJB7 CCT5 PDZRN4 DLG2 AHNAK GIMAP1 TBC1D25 RTN4RL1 PNMA8B WIPF1 ZNF529 PECAM1 NALCN GIMAP8 CLPTM1 JCAD WRNIP1 INTS5 TSGA10IP PPP1R8 PLA2G2A ADAMTS18 FRMPD1 SLC25A48 MARK4 GAB3 NPLOC4 KREMEN2 GYPA PWWP3B ZFP42 OR10G3 C1QBP CFAP20DC PHYKPL LIN54 NEUROG3 KIAA2013 OGDHL PFKFB2 RNASE8 CILP2 AGAP1 REV1 DIO2 USP2 PPP1R3E ENO1 RBMX2 LTB4R2 RNASE6 KRTAP22-2 SIRT5 OR4C3 ADAMTS14 PARL HSBP1 IQCJ HNRNPA1L2 AMPH FOXA1 FAM124B C1orf185 VWA3B ADRA2A KCNK10 MYH1 STX7 PDE12 ADGB CD151 FMO2 GMPR2 SMIM3 XIRP2 FGF20 SYMPK BOLA1 OR51B5 H1-6 SF3B2 CNNM2 TRPA1 HNRNPF EEF1AKMT2 TUBB GRK6 CD248 CA6 DOC2B ALG13 GSG1 CUBN RGL3 CHN2 TMPRSS2 ABCC9 CCR1 SIGLEC11 HLF DAP3 LPA KCNJ2 TMEM205 SIT1 ANKRD30A CXCL13 ADCY9 KRABD4 SOBP ANKRD40CL PCGF6 PSMD12 PDP2 KRTAP1-5 DCDC1 LRRN1 CHAT UPK2 TGDS EID2 PODN CPZ PGM2L1 LOC100129098 PLEKHB2 TRMO MRRF MYO3A SYNE1 FBXW10B SECTM1 DDC CLEC7A ZKSCAN4 SMG6 POF1B PLPPR4 SEC16B CD163 SLIT2 TDRD9 EIF2AK3 ADAMTSL3 NOG TUBB2B TRIM9 CASQ2 TCHH ISOC2 ZMAT4 AGL AFMID F2RL2 CTNNBL1 PRRG1 CMKLR1 ATP1B4 BUB3 RCSD1 SAR1A OR5T1 PDE3A MMP2 TMEM81 RASA2 DAB1 PIGC ANAPC16 WFDC10A MED13L IFITM3 GRHL2 CFD PRMT2 MAGEA4 CLDN11 ATP5MC3 EML2 ADAMTSL4 WRAP53 GLRA3 KCNT2 CELF4 LSP1 MNX1 CCDC59 ZNF343 IGSF21 DLGAP2 CFAP47 CDK11B RFPL3 IL36G PDCL2 WDR93 PRAMEF20 SCNN1G KRTDAP PRRX1 COMMD8 GSDMB RBM14 NAALAD2 ZNF534 PGF WDR17 PRKAG1 PPIA ICAM5 ADRA1A RAB12 JUN ATP6V1G3 UMODL1 BCL2L15 GNAZ BCAS2 RPL35 SUCO DCLRE1C IRX4 ALG1L2 LCTL UBR1 ABCA8 CHTOP PCSK9 OR10AD1 ITPK1 OR8J3 GDI1 HNRNPK CD93 PRDM9 RNASE2 HS3ST2 ARHGEF28 BSN KCNJ12 MTCL3 CEP57 TCOF1 NUB1 ANO5 CCDC190 PMP2 TLR5 DRD3 ODAD1 NAP1L2 CNRIP1 PAQR6 KRTAP5-4 CGREF1 PLCXD2 SLC18A1 RPS26 SOS1 ANKRD55 RPL18 CDH11 HPRT1 TMOD1 SEC16A ZNF589 KRTAP19-4 GABBR2 TBCE LDLR PPIG STEAP1 OR8B3 AKR1D1 P2RX6 MT1G TBC1D22A ADH1A NEXMIF PAPLN RNF112 RGS18 PAMR1 MAP7D2 PRELP PLCB2 AP1B1 HOXB5 DNAH6 AK8 APCDD1L RPS11 LST1 ALDH3A1 ISL1 AADAC RERGL FBLL1 MSI1 SOD3 ADARB2 ABHD16A SPRTN MSANTD1 STK11IP RPL36AL EPM2A GSDME PPP6C CP RBM20 DMBT1 COX10 HMGCS2 TRIM66 NTRK2 SULF2 ANO3 ZDHHC8 CD86 LRRC41 FZR1 CLEC14A SYT11 GUCY1A1 PATL1 CPED1 GGN AQP7 HNRNPA1 CPVL ARPC1B HLA-DPA1 TMEM236 CBX4 OR10W1 PPM1B IMPA1 ACTR8 MALRD1 PITX1 PAOX HNRNPM ALOX5AP CEBPZ UBE2V1 CLIC4 LEFTY1 TMEM208 RAD54L2 DNAI7 P2RY13 GSTA5 MEIOC OPA1 SON BNC2 CPXM2 KLHL18 KHDC1 ZNF582 AKT1S1 PRND FASLG MT1M NFAM1 CFAP54 C6orf118 RPH3A GKN2 OR4C11 RSPO3 SRRM1 PROS1 TMEM254 OR2Y1 DPH6 PROM2 SERPING1 MCTP1 VMO1 FBXO39 SLC6A17 KRTAP10-11 MAGEA6 OR6P1 NUP153 DHX33 CCDC171 PDXP SNRNP48 RFPL4B RNF138 MT1X ATP2B2 FOXH1 SLC17A4 NME8 PRRC1 BPGM SIM2 C11orf71 GUCA1A PRAMEF10 DMKN SHISA6 GLP2R CCL3L3 STX2 BHLHE40 LCE1C FBXO11 HCFC1 STN1 RNF17 CST1 CD300E THOC6 FCAR TMEM164 SPDYA NLRP3 NELL1 OR10A6 ZXDA FAM124A DDR2 PABPC5 UPB1 EGR1 HOXB9 AMFR KRTAP19-5 LYPD3 CRB2 RIF1 SLC35A3 RDH12 TOB2 S100A11 EBLN1 RECQL NWD2 ASH1L HEXIM1 LRIG2 ODAD4 PKNOX2 FOS TTYH3 F2 PYGO1 TLL1 PRKAR2A KRTAP10-4 LCN6 RAD21L1 CHD2 PAQR3 MAGIX FGF2 DLX2 PI4KB AHSP AHCTF1 KCNMB4 COL24A1 DNAH7 GATA5 DEFB108B HNRNPC IL3RA SLC35C1 PAX3 RO60 HAUS1 ANKLE1 ACSBG1 LIPF GJB3 GDA LENG1 COPB1 RBP1 NRARP ZNF337 ATP12A SAP130 BAIAP2L2 WNT11 NUDT16 SVEP1 NRIP2 ABCA6 POLR3E KCNF1 CDIP1 CACNA1F B3GALT2 HIGD1C CALY GOSR2 KCNJ11 TSPAN11 METTL24 RUNDC1 DPYSL2 TBX5 BLNK ZNF385B RTL1 TXLNB CCL17 PSMA6 WFDC11 HSD17B7 TENM2 NDNF OR8D4 TMEM31 CMTR1 EPOR HELZ2 C1QB LMNB2 ZBTB32 ETV4 OR6C3 ADD2 GALNT15 PPP1R14C RNF133 RNASE3 HNF4A GRIK2 CEMIP LRRC15 ELP2 RNF150 PPFIA2 SEZ6L ITGA8 RARS2 HTATIP2 SH3GL3 GNAL ANKFN1 SLC2A3 KRT6B RCL1 PDGFRA SSX2IP SCRT2 NPPA MINDY3 PCDH11Y SLITRK5 EIF3C ADCY7 CREB5 ARHGAP5 MS4A6A LYPD1 ERCC2 NLRC4 ADPGK UGT2B11 TLR1 STPG3 TSPAN10 LIF LRATD1 FAM133B STUB1 SLC29A1 SPINK13 CCL3 EDEM1 WHR1 C1QA RIMS2 MAFK C1QTNF7 SLC43A1 CYBB POU5F1 KIF6 SDSL PELP1 RALGAPA1 MTFP1 CLDN19 SUN3 SFRP1 AASDHPPT BRD7 ASTN1 KHDRBS2 PLAAT1 PAPOLB PDLIM2 IGFL3 TBX20 FILIP1 ACE LRFN5 CRYAB COLGALT1 STK3 HMGA2 RAB3IL1 SRPX BANP TMEM154 TMEM88 SLAMF6 PCDHB5 UGT2B7 RHOJ AOAH RASD1 ANKRD11 CHCHD1 ACAP3 CFAP263 DNAJA1 RAB6B IRAK3 FCRL6 HBEGF TLCD4 MYL3 PTBP1 ERGIC1 POGZ ZNF662 SLC9A4 COX7C USP40 SERPINE2 FKBP10 BCAT1 GLI2 UFD1 PID1 IMPG1 MAP7D3 DRG2 KTN1 NOSIP NFATC2 GPER1 IRAG1 PLAAT2 PPDPFL CABS1 HIF3A RBM45 NAV1 ZNF684 SLC19A3 WDR90 SFSWAP NNMT TIPE3 ADCYAP1 MLIP HSPB8 ANP32A CFI CD209 NRSN1 SMOC2 PALM3 ZNF497 RAP1GAP MED27 FHL2 RBP7 SRGN IFITM1 PHAF1 MLLT1 NDUFV3 AAK1 UPK3A TIPE1 ACSS2 SLC35F6 CITED1 CHRDL2 SMIM12 TMTC1 SIN3B CCDC9 TARP PTGFR ELP1 EEF1AKMT3 UNC13C HSD17B6 KIFC2 HSPA12A CYP21A2 EPX CCDC181 TIMP4 DTNBP1 HIP1R CFAP77 CRYBA1 ZNF778 ITGB1BP1 MEOX2 PSMA2 ENTREP1 KCNT1 UGT2A2 LATS1 OR4C13 KCNIP3 PPP1R2 CD302 PLAC9 CALCOCO1 RGS13 C10orf71 ELOVL6 SCARA5 GDPGP1 KLHL31 DKK2 OTX1 SHISAL2B KRT79 TRIM37 CHRNA3 TSPAN3 BAIAP3 DPYD KCNS1 BBS9 CD14 SIGLEC12 VHL BZW1 HOXB8 GPR68 MBOAT1 CELF5 CBFA2T2 EYA4 HS1BP3 EPHA6 GOT1 BFSP1 RTL4 CCDC149 NFE2 PCDHA4 MS4A8 CHMP3 NEMP1 AK2 TTC5 FCAMR FREM1 SERPINA3 HS3ST3A1 TUBA1B UGT8 CPE RHAG CABP2 UCHL5 NBPF6 KLRD1 HHEX ST3GAL6 DNAH12 UTS2R PDLIM5 CD33 OR5K2 VENTX FBLN5 CLEC9A TBC1D8B GDAP1 TMEM176A EPG5 IQCN VWC2 CHSY3 APOBEC3C INPP4B MTFR1L HCAR1 OTULINL SMARCB1 APOL5 TIMP1 PRRT2 MRPL32 TM7SF2 STXBP3 NUDT22 UTY CASP1 SIGIRR MED11 PDE6H EPHA3 SPATA3 TBR1 UNC5C IGSF10 ATXN2L YME1L1 FAS RASGEF1C ZNF441 SNAP29 LAIR1 TAOK2 SLC25A37 LCE2A ROBO2 DYRK1A MRPL53 AMT GREB1L MBIP ZNF697 PRICKLE1 IFI16 FIBIN OR51G2 GIMAP7 ARHGAP15 MAK TLCD3B ENPP2 HMGN4 PON3 MCIDAS F3 NRXN1 SLC2A5 ATP6V1G2 VSTM4 EIF4H FLI1 NECAP1 UPK1A ADAM11 PHAX SELP CELA3B ABHD12B AKT2 NDUFAF4 PVALEF ATAT1 CFAP43 GPC1 TTC1 C16orf96 FARSB PRLHR RGSL1 FGF7 SLAMF7 SERAC1 FES SLC35D2 CAMK2N1 TMPRSS15 NTF3 CNKSR2 FREM3 NPAS3 CSNK1G2 NGF PCED1B RC3H2 BMP3 NOX5 RING1 NOC4L SNAI2 EYA3 STX12 ZNF256 RARS1 ZFPM2 OR4K13 ZFYVE28 ZEB2 PAXX IQCF5 MFAP3 ACSM4 GDNF SSMEM1 TMEM191B DACH2 BROX GRHPR GRIK1 HOXB6 ARMH4 DNAJC8 RNF19A NOX4 SLC25A13 SLC36A4 TTC9C LTA4H GPATCH11 NAIF1 AHNAK2 CDK2AP2 SATL1 KRTAP9-1 ENO3 RUNDC3B KCNK2 HCN4 PCP4L1 ANKMY1 LILRB5 SBF1 ERC2 DYNC2LI1 NEU3 NRSN2 TCL1B OR8U8 ITM2A CLDN8 TRIM61 TUB CRLF2 NEFL SCRG1 PPP1R2C BEST1 RHO PCYT1A ERICH6B ZNF45 ENDOU WIPF3 NELL2 ZFYVE27 RPL26L1 RNF19B BCLAF3 WAPL TBPL2 CIB4 PEG3 DAOA ECHDC1 MTTP ZNF333 PPP2R5B AP3S1 ARL4A KIF13A ITGB1 C2orf69 SLC16A2 PAK3 ZNF780A GFPT2 ABCB1 VPS13C TAF1 AVEN ENPP6 KCTD16 CPS1 COBLL1 DOK5 TFAP2D DENND10 NKAIN3 BEST2 CELF2 TMX2 C4B LRRC2 GLIPR2 GUK1 PIANP HGF TMIGD1 CD8A CD300A SLC7A7 LRRC3B TNXB RGS21 IRS4 CACNA1B MS4A14 SPAG11B GREM1 ST6GAL1 H3C11 ITGA4 SPATA31D4 TPCN1 TMEM132C ABI3BP PTPRC PIP RSRC2 DDX53 LGI1 DISP2 LCE3A C2CD4A ACSF3 PRAP1 TRIP10 BOC TUBE1 IFITM2 STEAP4 FCGR3A OR51L1 CPOX CFAP210 SOSTDC1 CIMAP1B NACA2 CAVIN2 HERC5 EPHA10 C3 TMEM139 ZNF282 PRM3 GPA33 OR51E2 ZNF804A RFFL SLC2A1 CDH19 TMEM74B GDF10 QKI ZNHIT6 DGKQ RAB40AL ZDHHC19 CATSPERG KCNQ5 MAP1B CCDC62 QRSL1 CSF1 GABRG3 FAM9A CNOT4 LRR1 TBXAS1 TMBIM1 OCA2 OR6B3 DNAH10 GYPB ANAPC1 CYS1 C1QC SLC1A2 NOVA1 ELSPBP1 LOC100533997 KRTAP4-3 DGKH NINJ2 MYADML2 FGFR1 PTP4A2 SPZ1 KCNJ4 CLDN5 B3GNT8 ZNF813 GFRA1 PMF1-BGLAP AP3M2 PDZD9 PRPH2 TPM3 RELL1 GAL3ST1 SLC17A9 CCT6B ZBTB1 FCRL4 EIF3L PDIA3 PLAC1 FAAP20 IFNAR2 RUNX1T1 C1R REEP3 RNF128 JPH1 MAPRE3 PRPF39 LRP2BP LGALS13 TIPRL CCDC198 TAF5L PROK2 NDRG2 TSHB CRYZ KLRF1 ADTRP ANK2 UBP1 C1S TNS1 POLR2F TLDC2 KCTD5 PALLD UGT2B10 TMEM161B S1PR1 GRID1 IL10RA FIGNL2 WNT2 CAMK2N2 NCKAP5

Column: 41598_2021_4510_MOESM3_ESM.xlsx-Result-5_common_elements_in_GSE61615_GSE100926_and_GSE27448
Caption: Supplementary Table 1
Genes (5): LINGO2 SLC17A9 KCNS1 MAGEA11 MAGEA6
